Gene lists read by software from the paper's tables and supplementary files (Rummagene). Names were converted to human gene symbols, whatever the organism studied; row order is not kept.

Genes (12): HDAC11, KAT5, HDAC7, HDAC6, HDAC9, HDAC2, HDAC4, HDAC5, HDAC8, HDAC3, HDAC1, HDAC10
Column: dgab526.nxml--Primer
Caption: Detection System (Bio-Rad). Primer sequences employed for the RT-qPCR analyses (27) are shown in **Table 3**  HDACs 1-11 and TIP60 primer sequencesHDAC1HDAC2HDAC3HDAC4HDAC5HDAC6HDAC7HDAC8HDAC9HDAC10HDAC11TIP60

Paper: PMC8530745
